Paper: PMC6500959
Source: Rummagene, which extracts columns of genes from supplementary tables. Genes are given as human symbols even where the study used another organism, and not in the table's order.

Column: TCA-10-1129.nxml--Gene
Caption: RT (qRT) PCR was used to determine the relative mRNA transcription levels of PLK5, HMGA**2**  Primers for qRT‐PCRPLK5HMGA2REG4SFRP1CXCL14CAV1GAPDH
Genes (7): CAV1, CXCL14, GAPDH, HMGA2, PLK5, REG4, SFRP1
